Paper: PMC10921165
Source: Rummagene, which extracts columns of genes from supplementary tables. Genes are given as human symbols even where the study used another organism, and not in the table's order.

Column: WJD-15-142.nxml-Table_1-Gene_symbol
Genes (21): IGF2BP2, TCF7L2, MTNR1B, MC4R, IRS1, ZBED3, HECTD4, S100A9, PSMD3, KCNMB3, FTO, TAS2R4, TRPV1, PPARG, BDNF, NOTCH2, GLP1R, CDKAL1, GIPR, KCNJ11, CAV2
